Paper: PMC9127603 (part 3 of 3)
Source: Rummagene, which extracts columns of genes from supplementary tables. Genes are given as human symbols even where the study used another organism, and not in the table's order.

Column: mmc3.xlsx-Table_S3F-Unnamed_14
Genes (57): CMPK2 PARP9 B2M TAP1 TRIM5 DHX58 OASL TRIM22 IFITM1 NAMPT UBE2L6 TMEM140 BLZF1 MAD2L1BP EIF2AK2 IFI44L OAS2 NMI IFI27 PLSCR1 CHMP5 SP100 CHST12 RIGI IFIH1 LGALS3BP OAS3 IFITM3 USP18 HERC6 MX2 PSMA3 MX1 TAP2 NME7 ISG15 IFIT1 XAF1 IFI6 EPSTI1 IFIT3 SAMD9 GMPR PSMB9 RSAD2 IFI16 LAP3 TNFSF10 TRIM21 SLC37A4 STAT1 SAMD9L GTPBP2 OAS1 ISG20 IFI35 IRF7

Column: mmc3.xlsx-Table_S3F-Unnamed_15
Genes (436): COX7A2 TXNDC17 DHX58 EPHB2 PDE4B HIP1 STAT4 CCL5 ATF5 SPON2 NXT1 IL1B ST8SIA4 B2M GPR18 PIM1 CD300E MS4A6A FCGR3B CHCHD1 GMPR CCR1 GBP1 MRPL44 STMN1 TMEM205 SDSL ARHGEF40 ANAPC10 ATP10A SCARF1 SLC31A2 CHSY1 MED30 PSMA6 ZNF253 MNDA CRTAM ARHGEF3 SESN2 RHBDD3 NINJ1 E2F2 BBC3 PER1 CXXC5 HLA-A CD59 MAFF DYNLT1 NFKBIA GLUL SLAMF8 IFIT3 CD1D ZNF595 SGMS1 CDC50A UBXN2A TREM1 PELO F5 IKBKE RASGRP3 S100A8 ABTB2 CCL3 SLCO4A1 YEATS4 PLAC8 CREM CLEC4D GRIN3A ENTPD1 CD2AP TMEM60 LGMN SAMD9 ATF1 TREX1 APOBEC3A KCNJ15 GPD2 CENPW PHF1 MRPS18A LDLR IL1RN MRPL46 ORAI2 CLIC4 CCND2 CREB5 NDUFB6 LILRA4 SIL1 S100A9 TGM1 MGAM PHACTR2 CD36 MAPK3 NTNG2 CASP4 SAT1 KYNU MMD BOD1 POLR2K PHC2 PHACTR1 ALOX5AP PADI2 HAVCR2 FAM174A GSN MRPS14 PDE7A KLHDC8B AXL CCDC28A PFKFB3 TMEM123 GK CXCL2 IL13RA1 RBX1 NAMPT GPR65 RTP4 CXCR4 INO80C VCAN GGT1 GRN SUB1 CHST12 UPK3A CD40 SLC35E3 BASP1 PPP2CB THUMPD2 COPS2 ITM2C PTP4A1 KCTD12 GDPD5 PTX3 SMARCD3 PLSCR1 TMEM126A GEMIN7 C1QC PSMB3 SEC11C PXN RHEB HCST PSMA5 FAM8A1 IGSF8 KAZALD1 SNRPB2 UBE2L6 MDM2 PRDM1 RIGI BIRC3 CCRL2 MARCO CDC42EP2 STAT1 CBR1 MRPS33 GABARAPL1 NDUFB1 GIMAP7 ATP8B4 SESN1 CD69 PROK2 PDLIM7 NDUFC1 SIGLEC1 CD14 IFITM3 C8orf76 CLU FDXR MINPP1 NCF4 EGR1 TNNT1 SLA TGM2 CES1 CXCR1 HEBP2 SGMS2 CEACAM4 SUSD3 DBF4 FRMD3 BATF METTL5 ADM PLK1 BKGD NR1H2 MYBL2 SOCS3 TPRKB ACP2 PRPS2 TNFAIP3 EPSTI1 MX2 EAPP UPP1 PAK4 IL15 SLC45A4 ZNF467 PPP1R15A ASGR1 TRIM69 DBI GALM BCL2A1 LITAF AEN LYSMD2 SPATS2L NFKB1 SAMSN1 RGL1 MCTP2 TXN UAP1 CD63 ETV7 FOSB EIF2AK2 P2RY6 DUSP2 YPEL3 NLRP3 TIMP1 G0S2 LTF STARD10 CNIH4 PDHX IL6ST CD84 C1GALT1C1 ASCL2 STK17A FNDC3B PDLIM1 C1QB SLC39A8 GADD45A ZC3H12A ZNF496 SCD CCDC85B ELL2 TNFAIP6 C4orf33 LAG3 PLEKHG2 PARP11 ABCA1 MPO PDCD1LG2 EGR2 AIM2 SLC2A1 FRG1 TMEM140 IFIH1 ADCY3 BCL2L14 FLT1 CISH ST14 CXCR2 CD48 NMI MRPL14 NCOA7 IL1R2 FKBP5 CD274 FOS CMKLR1 EBI3 FAS SERPINB1 SLC2A3 GPR35 CSF3R ARID5A TUBB1 TLR4 CRISPLD2 PARP8 MARCKS ACTN1 SDC3 IL4I1 CAPG SLC37A4 CAMP SLC40A1 TFEC GCA OPTN DHCR7 TMSB4X CD72 PFDN4 NFKB2 IER3 SRGN THBS1 NDUFA12 QPCT DGAT2 TIFA PFKP JUP MXD1 NR1H3 TBPL1 RASGEF1A SELL GGH C1D RABAC1 C1QA SYTL3 TNS1 MFSD2A APOL3 CTSA NOTCH4 EMB CLIC1 CRNKL1 KIAA0040 LMNB1 RELB KCNJ2 TNFSF10 PCNA MGST2 WDR26 SLPI CXCL10 DHRS9 SMYD2 CTSW DDIT4 RUFY4 XAF1 MGST1 FKBP11 LIMK2 PRDX4 TP53INP2 DHCR24 SERPING1 SIRPA HAPLN3 CD82 BCL3 DPY30 SYNGR1 RAP2C CHST11 CRADD CMIP BRI3 AQP9 LYRM1 OAF CREG1 S100A12 TSC22D1 ACTA2 NET1 NUCB2 TGIF1 HLX PIM3 MSRB2 MRPL17 DRAM1 CISD1 CDKN1A CANT1 CASP5 LATS2 TNFSF12 TNFSF9 HMGB2 CDKN2C CHMP5 BHLHE40 IFI16 CLEC4E FFAR2 SLC7A5 RAB1A FBXO8 B4GALT5 CCR5 CXCL11 MT2A HESX1 APOBEC3H PTPN7 IL6 KIAA1958 RWDD1 SIGLEC7 CKS2 SLC22A4 LHFPL2 GLRX TAP2 TRIB2 COX5B

Column: mmc3.xlsx-Table_S3F-Unnamed_16
Genes (93): FCGR3B IKBKE C1QB ENTPD1 ITGB7 ALOX5AP JUP FAS DYSF PDLIM7 PLAC8 ARID5A CD82 VCAN PDE4B LIMK2 KCNJ15 TPRKB SUB1 SGMS2 PRDM1 SAMD9L MT2A TFEC CD274 CD300E MPO ST8SIA4 CTSW IL1R2 CD69 MSR1 FLT1 S100A9 BHLHE40 GK COX17 AQP9 BATF COMMD4 DHRS9 RWDD1 SDF2 MGST2 OASL TNS1 CD14 TMSB4X KIAA0040 GGT1 MRPL17 NR1H2 GPR65 IGSF8 CCRL2 IL1RN ST14 ETS2 GPR84 CLEC4E TLR4 IL1B CD40 MYBL2 NTNG2 GSN CCND2 SAMSN1 RAP2C ACTA2 ZC3H12A DHCR24 RASGRP3 PHACTR2 FFAR2 RAB1A TGIF1 PTPN7 QPCT NCF4 BCL3 EPHB2 NINJ1 GRIN3A SLA ZNF496 CRADD GRN CCR1 CD2AP P2RY12 GPD2 GCA

Column: mmc3.xlsx-Table_S3G-Unnamed_1
Genes (94): SERPING1 CCL3L1 C1QB IL6ST CCL4L2 PDCD1LG2 LTF TNFSF10 RIGI VEGFA TNFSF9 ITGB7 FCGR2B SDC3 PLAUR CCL2 SELL C1QC ACE CCL20 CD40 EDN1 CCL5 SLPI IL32 CAMP S100A9 CCL3 NECTIN2 CIITA ICAM2 TNF S100A12 LGMN GZMH ADAMTS2 CD274 EBI3 CD59 HPSE THBS1 FCGR3B RNASE2 LGALS3BP IL1B PDGFRB ALCAM IL27 CCL8 S100A8 CD58 IFIH1 CXCL2 IL18 C1QA CD1D IL1RN IL23A FCGR1A TGM2 DEFB1 ADM CLEC4D IL15 TIMP1 CR1 CLEC4E FCN1 CMKLR1 CX3CR1 GZMB LYZ OSM CLEC2B FCGR2A CLEC5A GZMA CXCL8 CXCL3 TLR4 MDK SPON2 CLEC6A TAP1 HAPLN3 CD80 CD55 C2 CCL4 ICAM1 IL4I1 CXCL11 IL6 NLRP3
